Paper: PMC4006298
Gene lists read by software from the paper's tables and supplementary files (Rummagene). Names were converted to human gene symbols, whatever the organism studied; row order is not kept.

Column: v1.xml-Table_2-Gene
Genes (6): KLK3, LDAH, LMTK2, PDLIM5, JAZF1, MSMB

Column: v1.xml-Table_4-Unnamed_1
Genes (5): LMTK2, KLK3, MSMB, PDLIM5, JAZF1
